Paper: PMC11266618
Source: Rummagene, which extracts columns of genes from supplementary tables. Genes are given as human symbols even where the study used another organism, and not in the table's order.

Column: 41467_2024_50133_MOESM1_ESM.pdf-4-Antibody_Conjugate
Genes (6): CD19, CD4, CD69, ITGAE, PTPRC, TNFRSF9
